Paper: PMC3666052
Gene lists read by software from the paper's tables and supplementary files (Rummagene). Names were converted to human gene symbols, whatever the organism studied; row order is not kept.

Column: ijms-08-00145.nxml--Number; ijms-08-00145.nxml--Unnamed_0
Caption: for the 18 sulfonamide compounds and their experimental inhibition constant (KI) are presented in **Table 2**  Calculated descriptors and predicted and experimental inhibitory activity data of compounds studiedC1C2C3C4C5C6C7C8C9C10C11C12C13C14C15C16C17C18
Genes (11): C6, PLAC8, BBS9, C7, C5, C9, C3, C12orf57, C4A, C2, SUPT20H
